Paper: PMC9569506
Source: Rummagene, which extracts columns of genes from supplementary tables. Genes are given as human symbols even where the study used another organism, and not in the table's order.

Column: ijms-23-11524.nxml--Gene
Caption: as described [38]. The specific sets of primers that were used are summarized in **Table 1**  Primer sequences for qRT-PCRFGF2FGF5FGF6FGF7FGF8FGF9FGF10FGF18FGF20GAPDH
Genes (10): FGF10, FGF18, FGF2, FGF20, FGF5, FGF6, FGF7, FGF8, FGF9, GAPDH
